Gene lists read by software from the paper's tables and supplementary files (Rummagene). Names were converted to human gene symbols, whatever the organism studied; row order is not kept.

Genes (18): AIF1 BAG6 C2CD2L CPS1 FAM47E GCKR GGNBP2 L3MBTL3 LARP4B NFATC1 PCNX3 PDILT RGS14 SHROOM3 SLC22A1 SLC22A2 TRIM39 WDPCP
Column: 12967_2023_4509_MOESM1_ESM.xlsx-ST10-Unnamed_9
Caption: largest lipids GWAS summary statistics were obtained from the Global Lipids Genetics Consortium, aggregating **1**  Additional file 1: Table S1. Characteristics of genetic instruments of HDL-C. Table S2. Characteristics of genetic instruments of LDL-C. Table S3. Characteristics of genetic instruments of TC. Table S4. Characteristics of genetic instruments of TG. Table S5. Characteristics of genetic instruments of chronic kidney disease. Table S6. Characteristics of genetic instruments of estimated glomerular filtration rate. Table S7. Data sources, sample sizes, number of instruments, and F-statistics. Table S8. Baseline Characteristics of UK Biobank participants by chronic kidney disease status during follow-up. Table S9. Observational associations between lipids and the risk of chronic kidney disease. Table S10. Pleiotropic SNPs identified by cross-trait meta-analysis between lipids and chronic kidney disease. Table S11. Pleiotropic SNPs identified by a cross-trait meta-analysis between lipids and estimated glomerular filtration rate. Table S12. Detailed annotation of shared SNPs of HDL-C and chronic kidney disease identified from a cross-trait meta-analysis. Table S13. Detailed annotation of shared SNPs of LDL-C and chronic kidney disease identified from a cross-trait meta-analysis. Table S14. Detailed annotation of shared SNPs of TC and chronic kidney disease identified from a cross-trait meta-analysis. Table S15. Detailed annotation of shared SNPs of TG and chronic kidney disease identified from a cross-trait meta-analysis. Table S16. Detailed annotation of shared SNPs of HDL-C and estimated glomerular filtration rate identified from a cross-trait meta-analysis. Table S17. Detailed annotation of shared SNPs of LDL-C and estimated glomerular filtration rate identified from a cross-trait meta-analysis. Table S18. Detailed annotation of shared SNPs of TC and estimated glomerular filtration rate identified from a cross-trait meta-analysis. Table S19. Detailed annotation of shared SNPs of TG and estimated glomerular filtration rate identified from a cross-trait meta-analysis. Table S20. List of SNPs in the 99% credible set identified from fine-mapping analysis for each CPASSOC-identified locus shared between HDL-C and chronic kidney disease. Table S21. List of SNPs in the 99% credible set identified from fine-mapping analysis for each CPASSOC-identified locus shared between LDL-C and chronic kidney disease. Table S22. List of SNPs in the 99% credible set identified from fine-mapping analysis for each CPASSOC-identified locus shared between TC and chronic kidney disease. Table S23. List of SNPs in the 99% credible set identified from fine-mapping analysis for each CPASSOC-identified locus shared between TG and chronic kidney disease. Table S24. List of SNPs in the 99% credible set identified from fine-mapping analysis for each CPASSOC-identified locus shared between HDL-C and estimated glomerular filtration rate. Table S25. List of SNPs in the 99% [...]

Genes (13): CFAP299 DPAGT1 FAM47E-STBD1 GTPBP4 IFT172 L3MBTL3 NFATC1 NFKBIL1 RGS14 SHROOM3 SIPA1 SLC22A2 UMOD
Column: 12967_2023_4509_MOESM1_ESM.xlsx-ST10-Unnamed_10

Genes (211): ABO ACTN4 ADAM15 ADCY6 AGMAT ANXA9 APOL3 ARL15 ATF1 ATP2A1 ATRIP ATXN7 B4GALT1 BABAM2 BANP BMP7 BTNL2 C11orf68 C2CD2L CA12 CCHCR1 CDK12 CELSR2 CENPT CFAP251 CHCHD1 COL8A1 COX5A CPLANE2 CPS1 CRCP CYP26A1 DAB2 DCAF12 DNM3 DPEP1 ECM1 EDEM2 ERI1 ETV5 EYA4 FAM47E-STBD1 FBXL17 FBXL20 FLT3 FNIP1 FOXO3 FSD2 FST G3BP2 GAB1 GAB2 GABBR1 GCDH GCKR GDF5 GFOD2 GGNBP2 GGT7 GIPC2 GIT2 GOLPH3L GOSR2 GPSM3 GSTA1 H2BC11 HECTD4 HGFAC HINT1 HLA-B HLA-C HLA-DQB1 HLX HNF4A HNF4G HOMER2 HTT IFT172 IGF1R IGF2R IKZF3 INHBC INS IQCN ITCH KCNQ1 KCTD7 KLHDC7A L2HGDH L3MBTL3 LARP4B LASP1 LKAAEAR1 LPA MAFF MINDY1 MINK1 MITF MN1 MPIG6B MSRA MTARC1 MTMR3 MTMR9 MYBPHL MYO19 NFATC1 NFE2L1 NFE2L2 NFKB1 NIBAN1 NLRC3 NOTCH4 NT5DC2 OR4C16 ORMDL3 PBRM1 PCCB PCK1 PCNX3 PDILT PDLIM4 PFKFB2 PHTF2 PITPNC1 PKP3 PLEC PLG PPM1B PPP2R3A PRELID1 PRKCE PRR12 PRRC2A PRRC2C PSMD3 QSER1 QSOX2 R3HDM2 RAB5A RAI1 RANBP10 RASIP1 RER1 RGS19 RIN3 RPRD2 RRAS2 SALL1 SEMA7A SETDB1 SH2B1 SH2B3 SH3YL1 SHROOM3 SLC17A1 SLC17A4 SLC22A1 SLC22A2 SLC22A3 SLC22A4 SLC22A5 SLC2A4RG SLC34A1 SLC44A4 SLC7A13 SLC7A6 SLC9A4 SLC9B1 SMAD7 SMG6 SPIRE2 STAB1 STAG1 STARD3 STIMATE STYXL1 SUMF2 SZRD1 TCEA3 THADA TMEM120A TMEM163 TOP1 TPM1 TPPP TRAFD1 TRIM10 TRIM39 TTC27 UBAP2 UBE2D3 UBE2L3 USP34 VIL1 VWA7 WDR1 WDR87 YY1 ZC3HC1 ZDHHC5 ZFP30 ZFP36L2 ZGPAT ZKSCAN3 ZNF184 ZNF512 ZNF585A ZNF793 ZNF821 ZNF875
Column: 12967_2023_4509_MOESM1_ESM.xlsx-ST11-Unnamed_9

Genes (178): ABO ACSS2 ADCY6 AHR APH1A APOL3 ARFRP1 ARL4D ASAP3 ASCC2 ATF6B ATP2A1 ATRIP ATXN1L ATXN7 BCAS1 BCL7A CAPN12 CCHCR1 CCT6A CERS2 CFAP299 CFL1 CISD2 CLDN23 CPLANE2 CSF3 CTCFL CTSK CYP26A1 DCAF12 DCST2 DDI2 DDX39B DEPDC7 DNAJB4 DOK7 DPAGT1 DPEP1 DUSP10 ECM1 EDEM2 FAM47E FAM47E-STBD1 FBXL20 FLOT1 FNIP1 FOXO3 FST G3BP2 GDF5 GRB7 GRK7 GSTA2 GSTA3 GTPBP4 H2BC1 HIC1 HLA-B HLA-C HLA-DQA1 HLA-DRB5 HLX HNF4G HORMAD1 HTT IFT172 IGF1R IGF2R INHBC INHBE IRF1 JUND KCTD21 KLHDC7A L3MBTL3 LASP1NB LY6G5B MAF MAFF MAP3K4 MED1 MED11 MED23 MED9 MITF MN1 MORN1 MRPS18A MTMR9 MUCL3 MUSTN1 NFATC1 NFKB1 NFKBIL1 NIBAN1 NISCH NKAPL NOP14 NTN5 OR2H1 OR4C16 OR4X2 ORMDL3 PCCB PEMT PIGC PIGR PIK3R1 PKP3 PNKD POLR1H POM121L2 PPP1R1B PPP1R3B PRAG1 PRDX2 PRMT7 PSMD12 PSMD9 PSRC1 QSOX2 RAB24 RAB5A RABGEF1 RBKS RGS14 RGS19 RPS27L SALL1 SCRIB SEMA7A SETDB1 SH3YL1 SHROOM3 SIPA1 SLC17A3 SLC22A2 SLC22A4 SLC22A5 SLC3A1 SLX4 SMIM29 SMU1 SPIRE2 STAG1 STARD3 STIMATE SYNPO2L TARS2 TCF21 THADA TMEM163 TMPRSS12 TMX2 TNKS TP53I3 TRIB1 TRIM27 TRIM38 TSNAXIP1 UBD UMOD VCPKMT WDR87 WHAMM WNT9B XIRP1 XTBD1 ZC3HC1 ZCCHC10 ZDHHC11 ZNF383 ZNF420 ZNF469 ZNF529 ZNF540 ZSCAN16
Column: 12967_2023_4509_MOESM1_ESM.xlsx-ST11-Unnamed_10

Genes (10): BAG6 CPS1 FAM47E GCKR GGNBP2 LARP4B PCNX3 PDILT SLC22A1 SLC22A2
Column: 12967_2023_4509_MOESM1_ESM.xlsx-ST12-Unnamed_4

Genes (7): AIF1 L3MBTL3 NFATC1 PCNX3 SHROOM3 SLC22A2 WDPCP
Column: 12967_2023_4509_MOESM1_ESM.xlsx-ST13-Unnamed_4

Genes (5): C2CD2L L3MBTL3 NFATC1 SLC22A2 WDPCP
Column: 12967_2023_4509_MOESM1_ESM.xlsx-ST14-Unnamed_4

Genes (6): FAM47E GGNBP2 PCNX3 RGS14 SHROOM3 TRIM39
Column: 12967_2023_4509_MOESM1_ESM.xlsx-ST15-Unnamed_4

Genes (49): ADAM15 ADCY6 ATF1 ATXN7 BANP CELSR2 CENPT CERS2 CYP26A1 DNM3 DPEP1 FAM47E-STBD1 FLT3 FNIP1 GABBR1 GFOD2 GOLPH3L HLA-B IGF2R L3MBTL3 MINDY1 MSH5 MYO19 NLRC3 PBRM1 PCK1 PDLIM4 PKP3 PLA2G15 PPM1B PRRC2A RIN3 RPRD2 SETDB1 SH2B1 SH2B3 SH3YL1 SIGIRR SLC22A2 SLC22A5 SLC7A6 STARD3 STIMATE TPM1 TSNAXIP1 VWA7 ZC3HC1 ZNF585A ZSWIM8
Column: 12967_2023_4509_MOESM1_ESM.xlsx-ST16-Unnamed_4

Genes (72): ABO AGMAT ANXA9 APOL3 ARL15 BABAM2 CELSR2 CFAP251 COL8A1 COX5A CPLANE2 CYP26A1 DCAF12 FST GAB2 GCKR GIPC2 HECTD4 HGFAC HLA-C HNF4G HTT IFT172 IGF2R IKZF3 KLHDC7A L3MBTL3 LASP1 LPA MINK1 MPIG6B MTMR9 MYBPHL NFATC1 NFE2L1 NFKB1 NT5DC2 PCCB PITPNC1 PKP3 PLEC PLG PRKCE QSOX2 R3HDM2 RAI1 RASIP1 RER1 RGS19 RPRD2 SEMA7A SETDB1 SH2B3 SLC17A4 SLC22A1 SLC22A2 SLC2A4RG SLC44A4 SLC7A13 STAB1 STAG1 STYXL1 TMEM163 TOP1 UBE2L3 USP34 VIL1 WDR1 ZGPAT ZNF512 ZNF793 ZNF821
Column: 12967_2023_4509_MOESM1_ESM.xlsx-ST17-Unnamed_4

Genes (82): ABO AGMAT APOL3 ARL15 ATP2A1 B4GALT1 BABAM2 C2CD2L CDK12 CELSR2 CFAP251 COL8A1 COX5A CYP26A1 EDEM2 ETV5 FNIP1 G3BP2 GAB1 GAB2 GABBR1 GCKR GIPC2 GOSR2 GSTA1 HECTD4 HGFAC HLX HNF4G HTT IFT172 IGF2R IKZF3 KLHDC7A L3MBTL3 LASP1 LKAAEAR1 LPA MPIG6B MTARC1 MYBPHL NFATC1 NFKB1 NOTCH4 NT5DC2 PHTF2 PITPNC1 PLG PPP2R3A PRKCE PSMD3 QSOX2 R3HDM2 RANBP10 RASIP1 RER1 RPRD2 SEMA7A SH2B3 SLC17A1 SLC17A4 SLC22A1 SLC22A2 SLC7A6 SMAD7 SPIRE2 STAG1 SZRD1 THADA TMEM120A TMEM163 TOP1 TRIM10 UBE2L3 USP34 VIL1 WDR1 WDR87 ZFP30 ZGPAT ZNF821 ZNF875
Column: 12967_2023_4509_MOESM1_ESM.xlsx-ST18-Unnamed_4

Genes (119): ABO ADAM15 ADCY6 AGER ARL15 ATRIP BABAM2 BMP7 C11orf68 CA12 CCHCR1 CELSR2 CHCHD1 CLP1 CRCP CYP26A1 DNM3 ECM1 EFNA3 EFNA4 ERI1 EYA4 FAM47E-STBD1 FBXL17 FSD2 GAB2 GCKR GGNBP2 GGT7 GIT2 GPSM3 GSTA2 HGFAC HIC1 HLA-B HLA-DQA1 HLA-DQB1 HNF4A IFT172 IGF1R IGF2R INS INS-IGF2 ITCH KCNQ1 KCTD7 KRTCAP3 L2HGDH L3MBTL3 LHX3 LKAAEAR1 LY6G6C LY6G6D LY6G6F MAFF MPIG6B MSRA MTARC1 MXD3 NIBAN1 NSD1 OPRL1 OR4C16 PBX2 PFKFB2 PIGC PITPNC1 PKP3 PLA2G6 POR PP2D1 PRELID1 PRKCE PRRC2C PSRC1 QSER1 QSOX2 R3HDM2 RAB24 RAB5A RASIP1 RGS19 RNF5 RRAS2 SALL1 SH3YL1 SHROOM3 SIGIRR SLC22A1 SLC22A2 SLC22A3 SLC22A4 SLC34A1 SLC9A4 SLC9B1 SMAD7 SMG6 STAG1 STIMATE STIMATE-MUSTN1 SUMF2 TARS2 TCHP TH THADA TMEM120A TRIM39 TRIM39-RPP21 UBE2L3 USP34 YY1 ZC3HC1 ZDHHC5 ZFP36L2 ZGPAT ZKSCAN3 ZNF184 ZSCAN31 ZSWIM8
Column: 12967_2023_4509_MOESM1_ESM.xlsx-ST19-Unnamed_4

Paper: PMC10537816
